Gene lists read by software from the paper's tables and supplementary files (Rummagene). Names were converted to human gene symbols, whatever the organism studied; row order is not kept.

Genes (6): RNASET2, SEMA6D, SERPING1, SKOR1, SLC17A1, SLC17A4
Column: tlcr-14-04-1104-supplementary.pdf-5-Unnamed_0

Genes (5): SYT13, TMX2, TTC36, YIPF4, ZDHHC5
Column: tlcr-14-04-1104-supplementary.pdf-6-Unnamed_0

Genes (6): ARHGAP27, CCR6, CEP43, CRHR1, IRF4, LRRC37A
Column: tlcr-14-04-1104-supplementary.pdf-7-Unnamed_0

Genes (5): CCDC9B, RAD51AP2, SKOR1, SLC17A1, SLC17A4
Column: tlcr-14-04-1104-supplementary.pdf-9-Unnamed_0

Paper: PMC12082198
